Source: Rummagene, which extracts columns of genes from supplementary tables. Genes are given as human symbols even where the study used another organism, and not in the table's order.

Genes (6): BUB1 BUB1B CDK1 CENPA GAPDH GNG3
Column: mmr-22-02-0859.nxml--cDNA
Caption: was used to normalize the mRNA expression level. The primer sequences are presented in **Table I**  Primer sequences for PCRCDK1BUB1BUB1BCENPAGNG3GAPDH

Paper: PMC7339479
